Gene lists read by software from the paper's tables and supplementary files (Rummagene). Names were converted to human gene symbols, whatever the organism studied; row order is not kept.

Genes (8): TRIM21, ENO2, USP7, KCNJ11, PGK1, SLC5A5, CYC1, ADH1A
Column: sciadv.aeg6969_sm.pdf-12-Promoter_of

Paper: PMC13544221
